Gene lists read by software from the paper's tables and supplementary files (Rummagene). Names were converted to human gene symbols, whatever the organism studied; row order is not kept.

Genes (5): CCDC188, ENSA, DDR1, EXTL2, DACT2
Column: main.nxml--Genes
Caption: rare homozygous LoF variants in five genes were exclusively identified in the RP cohort (**Table 1**)  Five homozygous rare variants in five novel candidate genes identified in four RP probandsENSADACT2EXTL2DDR1CCDC188

Paper: PMC7248430
